Paper: PMC10173274
Source: Rummagene, which extracts columns of genes from supplementary tables. Genes are given as human symbols even where the study used another organism, and not in the table's order.

Column: main.nxml--Specificity_target_gene
Caption: done via RT-qPCR assay. The primers' sequences used in RT-qPCR techniques are illustrated in **Table 3**  Primers sequences employed for reverse transcription-quantitative polymerase chain reaction assayCATSOD-1GPX-1NRF2HO-1NQO1AMY2ACCKPNLIPMUC-2JAM-2OccludinGAPDH
Genes (8): AMY2A, CAT, CCK, GAPDH, HMOX1, MUC2, NQO1, PNLIP
